Paper: PMC9323599
Gene lists read by software from the paper's tables and supplementary files (Rummagene). Names were converted to human gene symbols, whatever the organism studied; row order is not kept.

Column: microorganisms-10-01334.nxml--Primers
Caption: (Applied Biosystem by Life Technologies, CA, USA) and 0.5 μM of each gene-specific primer (**Table 1**)  Primers used in this workCanXSDHACOX2IL8IL6IL15IL12aIL16SOCS6CREB3L4FOXO3a set 1FOXO3a set 2NFKβ1RelRelBTRIM24
Genes (9): CREB3L4, CXCL8, IL15, IL16, IL6, MT-CO2, SDHA, SOCS6, TRIM24
